Source: Rummagene, which extracts columns of genes from supplementary tables. Genes are given as human symbols even where the study used another organism, and not in the table's order.

Genes (125): ABCC1, ACO1, ACSL3, ACVR1B, AGPAT3, AIFM2, ALOX5, ANO6, ASNS, ATF3, ATF4, ATG13, ATG16L1, ATG3, ATG4D, ATM, AURKA, BAP1, BECN1, BRD4, CBS, CDKN1A, CDKN2A, CEBPG, CHAC1, CHMP5, CHMP6, CISD1, CS, DDIT3, DNAJB6, DUOX1, EIF2AK4, EIF2S1, ELAVL1, EMC2, EPAS1, FANCD2, FBXW7, FH, GABPB1, GCH1, GCLC, GLS2, GPT2, HELLS, HIF1A, HILPDA, HRAS, HSF1, HSPA5, IDH1, IREB2, ISCU, JUN, KEAP1, KLHL24, LAMP2, LONP1, LURAP1L, MAFG, MAP3K5, MAPK1, MAPK14, MAPK8, MT1G, MTDH, MTOR, MUC1, MYB, NCOA4, NF2, NFE2L2, NFS1, NRAS, OTUB1, OXSR1, PANX1, PCK2, PEBP1, PGD, PHKG2, PIK3CA, PLIN2, PML, PRDX1, PRDX6, PRKAA1, PSAT1, RELA, RIPK1, RRM2, SAT1, SCP2, SESN2, SETD1B, SIRT1, SLC1A4, SLC2A12, SLC2A6, SLC2A8, SLC38A1, SLC3A2, SLC7A11, SNX4, SOCS1, SP1, STAT3, STMN1, TFAP2C, TGFBR1, TNFAIP3, TUBE1, TXNRD1, UBC, ULK1, ULK2, VEGFA, VLDLR, WIPI2, XBP1, YWHAE, YY1AP1, ZFP69B, ZNF419
Column: 13048_2021_881_MOESM5_ESM.xlsx-Sheet1-Table_S4_FRGs_with_significant_differences
Caption: were matched and showed significant differences between the high and low-risk groups (Additional file **5**)  Additional file 5: Table S4. A total of 126 FRGs were matched and showed significant differences between the high and low-risk groups

Genes (9): COL5A1, ELF3, ENO3, NT5E, PGP, PHKA2, SLC25A10, TGFBI, VCAN
Column: 13048_2021_881_MOESM7_ESM.xlsx-Sheet1-Unnamed_2
Caption: relationship pairs were obtained, including four GRLs, 48 miRNAs, and nine GRGs (Additional file **7**)  Additional file 7: Table S6. ceRNA

Genes (76): AK4, ALDOA, AMPD3, ANKZF1, ATF3, ATP7A, B3GALT6, CASP6, CCNG2, CDKN1A, CP, CSRP2, CXCR4, DDIT3, EDN2, EFNA3, ENO2, ENO3, ETS1, EXT1, FOSL2, GALK1, GBE1, GCNT2, GRHPR, HEXA, HK1, HK2, HSPA5, IDS, INHA, ISG20, JMJD6, JUN, KDM3A, KLHL24, LDHA, MIF, MT1E, MYH9, NAGK, NDST2, NEDD4L, PCK1, PDK1, PFKFB3, PFKL, PFKP, PGK1, PGM2, PHKG1, PLAC8, PLIN2, PNRC1, PPFIA4, PRDX5, RBPJ, RRAGD, SAP30, SDC3, SIAH2, SLC25A1, SLC2A1, SLC37A4, SLC6A6, TIPARP, TNFAIP3, TPD52, TPST2, UGP2, VEGFA, VHL, VLDLR, WSB1, XPNPEP1, ZNF292
Column: 13048_2021_881_MOESM3_ESM.xlsx-Sheet1-Table_S3_Differential_hypoxia-related_genes
Caption: two risk groups, a total of 76 differential hypoxia-related genes were received (Additional file **3**)  Additional file 3: Table S3. A total of 76 differential hypoxia-related genes were received

Genes (90): ABCB6, ACSS1, ADH1B, ADH5, AGRN, AK4, ALDH3B1, ALDH3B2, ALDH9A1, ANKZF1, ARNT, AURKA, B3GALT6, B3GNT3, B4GALT2, CACNA1H, CD44, CDK1, CENPA, CITED2, CLDN3, CLDN9, COL5A1, CTH, CYB5A, DCN, DEPDC1, DLAT, DPYSL4, DSC2, EFNA3, EGFR, ELF3, ENO1, ENO3, EXT1, FBP1, FUT8, GCK, GNE, GNPDA2, GPC3, HMMR, HS6ST2, IGFBP3, INSR, IRS2, KDELR3, KIF20A, MDH2, ME1, MED24, MERTK, MET, MIF, MXI1, NDC1, NOL3, NT5E, NUP210, NUP37, NUPR1, P2RX7, PAM, PCK2, PFKM, PGK1, PGM2L1, PGP, PHKA2, PPARA, PPP2CA, PPP2CB, PPP2R1B, QSOX1, RANBP2, RRAGD, SDC1, SDC2, SDC3, SLC16A3, SLC25A10, SOX9, STC2, TGFBI, TIGAR, TXN, VCAN, VLDLR, ZNF292
Column: 13048_2021_881_MOESM6_ESM.xlsx-Sheet1-Unnamed_1
Caption: GRG-GRL co-expression relation pairs were obtained ((|r| > 0.4, p < 0.05) (Additional file **6**)  Additional file 6: Table S5. 3524 GRG-GRL co-expression relation pairs

Paper: PMC8464158
